Paper: PMC5130177 (part 2 of 3)
Source: Rummagene, which extracts columns of genes from supplementary tables. Genes are given as human symbols even where the study used another organism, and not in the table's order.

Column: pgen.1006449.s008.xlsx-cluster_1-S1_Table_RNA-seq_analysis_Cluster_1_-_Met_Increased_AMPK_Independent
Genes (154): A2M ALB APOBEC3B APOBEC3F APOH ARF6 ASXL1 ATP6V1G1 AZGP1 BBC3 BCL2A1 BNIP1 BTG1 C4BPA C8A C8B C9 CCL20 CCNL1 CD63 CDH1 CFI CGNL1 CHDH CHMP4B CHTOP CLCF1 CLCN6 CLEC2B CMIP CP CPN1 CRP CRY2 CSF3 CXCL2 DDIT3 DHCR7 DHRS9 DNAJC12 DUSP5 DUSP8 EEIG1 EEPD1 EIF1 ENSA EPS15L1 ERICH1 ETS2 EZH1 FAM131A FBXO27 FBXO6 FGA FGB FGG FSTL3 GABARAPL2 GADD45B GTPBP2 H1-0 H2BC11 H2BC12 H2BC5 HAO2 HLA-E HLF HNRNPD HNRNPDL HNRNPL HP ID2 IL15RA IL1RN INO80C ISCU LEAP2 LGALS3 LYSET MAFK MED15 MED30 MEF2D MICA MIEF2 MMD MPPED1 MPRIP MPV17L MRPL33 MRRF MRTFA MTSS1 MYL12B NEURL3 NFIC NNMT NR1D1 OGT ORM1 P2RX4 PARP6 PCBP1 PDE7B PDGFA PFDN4 PID1 PIK3IP1 PISD PLG PROSER2 PTS RAB9A RASD1 RASGRP3 RBM39 RGCC RGS9 RHOF RPL22L1 RPS3A RUSC2 SAT1 SERPINA10 SERPINC1 SNRPD1 SPSB1 SRF SRRM2 SRSF4 SRSF5 ST3GAL4 STK24 STXBP6 SUMO2 TCEAL9 TEP1 TF TGM2 TLE1 TMEM120B TMEM171 TMPRSS2 TNFRSF12A TPST1 TRAF3IP2 TSPAN13 U2AF1 UFD1 UPP1 VCAN VEGFA WBP2 ZNF706

Column: pgen.1006449.s008.xlsx-cluster_1-Unnamed_1
Genes (157): A2M ALB APOBEC3B APOBEC3F APOH ARF6 ASXL1 ATP6V1G1 AZGP1 BBC3 BCL2A1 BNIP1 BTG1 C4BPA C8A C8B C9 CCL20 CCNL1 CD63 CDH1 CFI CGNL1 CHDH CHMP4B CHTOP CLCF1 CLCN6 CLEC2B CMIP CP CPN1 CRP CRY2 CSF3 CXCL2 DDIT3 DHCR7 DHRS9 DNAJC12 DUSP5 DUSP8 EEIG1 EEPD1 EIF1 ENSA EPPK1 EPS15L1 ERICH1 ETS2 EZH1 FAM131A FBXO27 FBXO6 FGA FGB FGG FSTL3 GABARAPL2 GADD45B GTPBP2 H1-0 H2AC12 H2BC11 H2BC12 H2BC5 H4C4 HAO2 HLA-E HLF HNRNPD HNRNPDL HNRNPL HP ID2 IL15RA IL1RN INO80C ISCU LEAP2 LGALS3 LYSET MAFK MED15 MED30 MEF2D MICA MIEF2 MMD MPPED1 MPRIP MPV17L MRPL33 MRRF MRTFA MTSS1 MYL12B NEURL3 NFIC NNMT NR1D1 OGT ORM1 P2RX4 PARP6 PCBP1 PDE7B PDGFA PFDN4 PID1 PIK3IP1 PISD PLG PROSER2 PTS RAB9A RASD1 RASGRP3 RBM39 RGCC RGS9 RHOF RPL22L1 RPS3A RUSC2 SAT1 SERPINA10 SERPINC1 SNRPD1 SPSB1 SRF SRRM2 SRSF4 SRSF5 ST3GAL4 STK24 STXBP6 SUMO2 TCEAL9 TEP1 TF TGM2 TLE1 TMEM120B TMEM171 TMPRSS2 TNFRSF12A TPST1 TRAF3IP2 TSPAN13 U2AF1 UFD1 UPP1 VCAN VEGFA WBP2 ZNF706

Column: pgen.1006449.s008.xlsx-cluster_2-S1_Table_RNA-seq_analysis_Cluster_2_-_Met_Increased_AMPK_Dependent
Genes (126): AKIRIN2 ALDH1B1 ANKLE2 APOB ARHGAP24 ATP6V1E1 BHMT BMERB1 BOD1 BSDC1 BUD13 C19orf12 CA2 CAV2 CBLB CCDC32 CCDC59 CDK7 CHMP1B CHMP5 CLK1 CLK4 COMMD10 CPPED1 CRCP CREBZF CSRP1 CUX1 CXCL3 DNAJB5 ETV6 EXT1 F11R F9 FAF1 FAM219A FHL2 FOXP1 GABARAPL1 GBP2 GCH1 H3-3B H6PD HES1 HMOX1 HNRNPA3 HNRNPC HNRNPF HSD11B1 ICAM1 INSIG1 IRF2BP2 IRF6 IRS1 ITPKC KRT80 LDLR LITAF LMBRD1 LRRFIP2 MAD2L1BP MAP3K13 MAP7 MCC MDM4 MEAF6 MED9 MID2 MOB3B MRPL44 MRPS30 NAV2 NDRG1 NEDD4L NR3C2 NRG1 PACSIN2 PDK4 PER3 PERP PIGC PNRC1 PPP3CC PPRC1 PRKCE PRPF38B PSMD7 PVR RAD23B RBM33 RCL1 RFTN1 RNF149 RPL21 S100PBP SACK1G SDC4 SLC19A3 SRRM1 SUSD1 SYBU SYF2 TAF1D TBC1D22B TCF7L2 TERF2IP THG1L TIMP2 TINF2 TM4SF1 TMED4 TNIK TNS1 TPMT TRA2A TRA2B TSLP UBAP1 VPS37C XRRA1 YARS2 ZFAND3 ZFP36 ZHX2 ZNF354B ZXDC

Column: pgen.1006449.s008.xlsx-cluster_2-Unnamed_1
Genes (128): AKIRIN2 ALDH1B1 ANKLE2 APOB ARHGAP24 ATP6V1E1 BHMT BMERB1 BOD1 BSDC1 BUD13 C19orf12 CA2 CAV2 CBLB CCDC32 CCDC59 CDK7 CHMP1B CHMP5 CLK1 CLK4 COMMD10 CPPED1 CRCP CREBZF CSRP1 CUX1 CWC25 CXCL3 DNAJB5 ETV6 EXT1 F11R F9 FAF1 FAM219A FHL2 FOXP1 GABARAPL1 GBP2 GCH1 H3-3B H6PD HES1 HMOX1 HNRNPA3 HNRNPC HNRNPF HSD11B1 ICAM1 INSIG1 IRF2BP2 IRF6 IRS1 ITPKC KRT80 LDLR LITAF LMBRD1 LRRFIP2 MAD2L1BP MAP3K13 MAP7 MCC MDM4 MEAF6 MED9 MID2 MOB3B MRPL44 MRPS30 NAV2 NDRG1 NEDD4L NR3C2 NRG1 PACSIN2 PDK4 PER3 PERP PIGC PNRC1 PPP3CC PPRC1 PRKCE PRPF38B PSMD7 PVR RAD23B RBM33 RCL1 RFTN1 RNF149 RPL21 S100PBP SACK1G SDC4 SLC19A3 SOD2 SRRM1 SUSD1 SYBU SYF2 TAF1D TBC1D22B TCF7L2 TERF2IP THG1L TIMP2 TINF2 TM4SF1 TMED4 TNIK TNS1 TPMT TRA2A TRA2B TSLP UBAP1 VPS37C XRRA1 YARS2 ZFAND3 ZFP36 ZHX2 ZNF354B ZXDC

Column: pgen.1006449.s008.xlsx-cluster_3-S1_Table_RNA-seq_analysis_Cluster_2_-_Met_Increased_AMPK_Dependent
Genes (565): AAK1 ABHD5 ACBD3 ACSL4 ACVR1 AEBP2 AEN AFDN AFF1 AFG2A AGFG1 AGO2 AHNAK AKAP10 AKAP12 AKAP13 AKAP7 ALPK2 AMMECR1L AMOTL2 ANGPTL7 ANKRD40 ANKRD49 ANKS4B ANO10 APOL6 ARFGAP3 ARHGAP17 ARHGAP29 ARID4A ARK2N ARL15 ARL8B ARPP19 ARRDC4 ART4 ATF1 ATF7IP ATG14 ATG16L1 ATL2 ATP8B1 ATXN1 ATXN7 B3GNT2 B4GALT5 BAMBI BBS12 BCAR3 BCL10 BCL2L11 BCL6 BCLAF1 BFAR BMAL2 BOD1L1 BRD2 BRF2 BRIX1 BTBD10 BTG3 C3orf38 C5orf15 C5orf24 CADM1 CAV1 CCDC6 CCDC68 CCN2 CCNG1 CCNT2 CCSER2 CD2AP CD44 CD55 CDC42EP3 CDC50A CDC5L CDR2 CEBPG CERS6 CFL2 CFLAR CHD2 CHIC2 CHMP4C CIPC CITED2 CLDN1 CLDN12 CLDND1 CLIC4 CLN8 CNKSR3 COA7 COBLL1 COQ10B CORO1C CPD CREB1 CREBBP CSRNP2 CTNND1 CTSS CUL4B CWC22 CXADR DAAM1 DCBLD1 DDX10 DDX17 DDX59 DENND5B DEPP1 DGKH DIAPH2 DIPK2A DIXDC1 DLAT DLC1 DMRTA1 DMXL1 DNAJB9 DOCK7 DSC2 DSG2 DSP DST DUSP16 DYRK1A EAF1 EFL1 EHBP1 EIF4A2 EIF4G3 ELF2 ELL2 ELOVL5 EMP1 ENAH EPB41L5 EPC1 EPC2 EPDR1 EPM2AIP1 EPS8 ERBIN ERRFI1 ESF1 EXOC4 EXPH5 FAM107B FAM13B FAM76A FAS FASTKD2 FBXL5 FBXO7 FERMT2 FGD4 FKBP15 FLCN FNBP1 FNBP4 FNDC3B FOXJ3 FOXN3 FOXO1 FOXO3 GAB1 GAB2 GABPB1 GARRE1 GATA6 GBP1 GBP4 GLUL GNAI1 GNAI3 GNAQ GNE GNG12 GOLGA7 GPATCH11 GPATCH2 GPATCH2L GPBP1 GPCPD1 GPD1L GPR157 GSR GTF2F2 H2AC6 H2BC21 H2BC4 HBP1 HCFC2 HEATR5B HEXB HIF1A HIVEP1 HMGCS1 HNF4G HOOK3 HPS3 HSDL1 IDI1 IFIH1 IFIT3 IFIT5 INO80D INSIG2 IPO7 IRAK2 IRS2 ITPRID2 JADE1 KANSL1 KBTBD2 KDM3A KDM6A KHDRBS3 KLF11 KLF12 KLF4 KLHL21 KLHL24 KMT2C L3MBTL4 LAMP2 LATS2 LCP1 LEPR LGALSL LIMA1 LIN52 LIPG LNX2 LONP2 LONRF3 LPIN1 LPIN2 LPP LRATD2 LRBA LRCH1 LRIG2 LRIG3 LURAP1L LYN LYST MACF1 MAFG MAGI1 MAGI3 MAP3K20 MAP3K8 MAP4K3 MAPK8 MAPRE1 MARCHF5 MARF1 MARVELD2 MAST4 MBNL1 MBP MBTPS2 MCL1 MCPH1 MDM2 MED21 MED28 MEF2A MET MICAL3 MIDEAS MIER1 MKLN1 MLLT10 MMAA MORC3 MPZL3 MSANTD3 MSL2 MSMO1 MTM1 MTUS1 MXD1 MYC MYNN MYO5B MYO6 N4BP1 NAMPT NCBP3 NCK1 NCOA2 NCOA7 NEDD9 NET1 NFE2L2 NFIB NFYA NKTR NOAZFP NPC1 NR1D2 NR3C1 NR5A2 NRDE2 NSUN3 OCLN OGFRL1 ONECUT2 ORC5 OSER1 OSMR OTULIN PAK2 PANX1 PARD6B PARP14 PATJ PAWR PBRM1 PDLIM5 PDZD8 PELO PEX13 PGM2 PHF3 PHLPP1 PIAS1 PIP4K2A PLEKHA5 PLEKHB2 PLEKHM1 PLPP3 PLS1 POGZ POLR3D POU2F1 PPM1A PPP1CB PPP1R12A PPP1R3B PPP2R2A PPP4R2 PRDM2 PRICKLE2 PRKAA1 PRRC2C PRRG1 PSD3 PTBP3 PTP4A1 PTPN2 PTPRK PUS10 QKI RAB11FIP1 RAB14 RAB18 RAB21 RAB2B RAB33B RAB3IP RAB5A RAB8B RABGAP1L RAD21 RAP2B RAPGEF5 RASSF3 RBBP9 RBM15 RBM27 RBM47 RBM48 RDX RETREG1 RHOB RHOT1 RHPN2 RIMOC1 RIOK1 RIOK3 RIPK2 RND1 RNF11 RNF146 RNF169 RNF180 RNF19B RNF34 RNGTT RPRD1B RRAGC RSF1 RYBP SAMD4A SAMTOR SC5D SCAF8 SCAPER SCYL2 SDCBP SDE2 SEC24B SEC62 SEMA7A SERPINE1 SESTD1 SETD2 SF3B1 SGK1 SGMS1 SGPP1 SH3BP4 SH3D19 SH3RF1 SH3RF2 SHOC2 SHROOM3 SIAH1 SIK2 SIK3 SINHCAF SLAIN2 SLC15A4 SLC25A30 SLC60A2 SLC9B2 SMAD2 SMAD5 SMAD7 SMC4 SMURF1 SNAPC1 SNIP1 SNRK SNW1 SNX10 SNX9 SOCS6 SON SOX5 SP1 SP4 SPEN SPIRE1 SPOPL SPTSSA SRGAP1 SRPK2 SRSF11 STAM STARD13 STARD4 STAU2 STBD1 STK17A STK3 STK38L STRN3 STX12 STX3 SUPV3L1 SUSD6 SWAP70 TAB2 TACC2 TADA1 TAF13 TAF1A TAF7 TAF8 TANK TARDBP TBC1D15 TBX3 TCF12 TEC TENT4B TGIF1 THAP1 THAP9 TIAL1 TJP1 TMED8 TMEM131L TMEM167B TMEM170A TMEM192 TMEM33 TMEM38B TMEM39A TMEM41A TMEM87A TMOD3 TNFAIP8 TNFRSF11B TP53BP2 TP53INP1 TP63 TPM4 TRAK1 TRIM13 TRIM24 TRMT5 TRPS1 TSC22D1 TSC22D2 TTI1 TTI2 TUFT1 TUT4 TUT7 UBE2D1 UBE2H UBE2W UBQLN1 UBXN4 UGCG USP14 USP31 UTP25 UVRAG VAMP3 VPS13A VPS13B VPS13C VPS37A WASL WBP11 WDFY1 WDR89 WTAP XPO1 YEATS4 YPEL5 YRDC YTHDC1 ZBED5 ZBTB18 ZC3H6 ZCCHC8 ZEB1 ZFAND5 ZFP36L1 ZMYM5 ZNF143 ZNF267 ZNF3 ZNF367 ZNF586 ZNF700 ZNF805 ZNF844 ZRANB1 ZSCAN31 ZSWIM6 ZW10 ZXDB ZYG11B

Column: pgen.1006449.s008.xlsx-cluster_3-Unnamed_1
Genes (567): AAK1 ABHD5 ACBD3 ACSL4 ACVR1 AEBP2 AEN AFDN AFF1 AFG2A AGFG1 AGO2 AHNAK AKAP10 AKAP12 AKAP13 AKAP7 ALPK2 AMMECR1L AMOTL2 ANGPTL7 ANKRD40 ANKRD49 ANKS4B ANO10 APOL6 ARFGAP3 ARHGAP17 ARHGAP29 ARID4A ARK2N ARL15 ARL8B ARPP19 ARRDC4 ART4 ATF1 ATF7IP ATG14 ATG16L1 ATL2 ATP8B1 ATXN1 ATXN7 B3GNT2 B4GALT5 BAMBI BBS12 BCAR3 BCL10 BCL2L11 BCL6 BCLAF1 BFAR BMAL2 BOD1L1 BRD2 BRF2 BRIX1 BTBD10 BTG3 C3orf38 C5orf15 C5orf24 CADM1 CAV1 CCDC6 CCDC68 CCN2 CCNG1 CCNT2 CCSER2 CD2AP CD44 CD55 CDC42EP3 CDC50A CDC5L CDR2 CEBPG CERS6 CFL2 CFLAR CHD2 CHIC2 CHMP4C CIPC CITED2 CLDN1 CLDN12 CLDND1 CLIC4 CLN8 CNKSR3 COA7 COBLL1 COQ10B CORO1C CPD CREB1 CREBBP CSRNP2 CTNND1 CTSS CUL4B CWC22 CXADR DAAM1 DCBLD1 DDX10 DDX17 DDX59 DENND5B DEPP1 DGKH DIAPH2 DIPK2A DIXDC1 DLAT DLC1 DMRTA1 DMXL1 DNAJB9 DOCK7 DSC2 DSG2 DSP DST DUSP16 DYRK1A EAF1 EHBP1 EIF4A2 EIF4G3 ELF2 ELL2 ELOVL5 EMP1 ENAH EPB41L5 EPC1 EPC2 EPDR1 EPM2AIP1 EPS8 ERBIN ERRFI1 ESF1 EXOC4 EXPH5 FAM107B FAM13B FAM47E-STBD1 FAM76A FAS FASTKD2 FBXL5 FBXO7 FERMT2 FGD4 FKBP15 FLCN FNBP1 FNBP4 FNDC3B FOXJ3 FOXN3 FOXO1 FOXO3 GAB1 GAB2 GABPB1 GARRE1 GATA6 GBP1 GBP4 GLUL GNAI1 GNAI3 GNAQ GNE GNG12 GOLGA7 GPATCH11 GPATCH2 GPATCH2L GPBP1 GPCPD1 GPD1L GPR157 GSR GTF2F2 H2AC6 H2BC21 HBP1 HCFC2 HEATR5B HEXB HIF1A HIVEP1 HMGCS1 HNF4G HOOK3 HPS3 HSDL1 IDI1 IFIH1 IFIT3 IFIT5 INO80D INSIG2 IPO7 IRAK2 IRS2 ITPRID2 JADE1 KANSL1 KBTBD2 KDM3A KDM6A KHDRBS3 KLF11 KLF12 KLF4 KLHL21 KLHL24 KMT2C L3MBTL4 LAMP2 LATS2 LCP1 LEPR LGALSL LIMA1 LIN52 LIPG LNX2 LONP2 LONRF3 LPIN1 LPIN2 LPP LRATD2 LRBA LRCH1 LRIG2 LRIG3 LURAP1L LYN LYST MACF1 MAFG MAGI1 MAGI3 MAP3K20 MAP3K8 MAP4K3 MAPK8 MAPRE1 MARCHF5 MARF1 MARVELD2 MAST4 MBNL1 MBP MBTPS2 MCL1 MCPH1 MDM2 MED21 MED28 MEF2A MET MICAL3 MIDEAS MIER1 MKLN1 MLLT10 MMAA MORC3 MPZL3 MSANTD3 MSL2 MSMO1 MTM1 MTUS1 MXD1 MYC MYNN MYO5B MYO6 N4BP1 NAMPT NCBP3 NCK1 NCOA2 NCOA7 NEDD9 NET1 NFE2L2 NFIB NFYA NKTR NOAZFP NPC1 NR1D2 NR3C1 NR5A2 NRDE2 NSUN3 OCLN OGFRL1 ONECUT2 ORC5 OSER1 OSMR OTUD7B OTULIN PAK2 PALM2AKAP2 PANX1 PARD6B PARP14 PATJ PAWR PBRM1 PDLIM5 PDZD8 PELO PEX13 PGM2 PHF3 PHLPP1 PIAS1 PIP4K2A PLEKHA5 PLEKHB2 PLEKHM1 PLPP3 PLS1 POGZ POLR3D POU2F1 PPM1A PPP1CB PPP1R12A PPP1R3B PPP2R2A PPP4R2 PRDM2 PRICKLE2 PRKAA1 PRRC2C PRRG1 PSD3 PTBP3 PTP4A1 PTPN2 PTPRK PUS10 QKI RAB11FIP1 RAB14 RAB18 RAB21 RAB2B RAB33B RAB3IP RAB5A RAB8B RABGAP1L RAD21 RAP2B RAPGEF5 RASSF3 RBBP9 RBM15 RBM27 RBM47 RBM48 RDX RETREG1 RHOB RHOT1 RHPN2 RIMOC1 RIOK1 RIOK3 RIPK2 RND1 RNF11 RNF115 RNF146 RNF169 RNF180 RNF19B RNF34 RNGTT RPRD1B RRAGC RSF1 RYBP SAMD4A SAMTOR SC5D SCAF8 SCAPER SCYL2 SDCBP SDE2 SEC24B SEC62 SEMA7A SERPINE1 SESTD1 SETD2 SF3B1 SGK1 SGMS1 SGPP1 SH3BP4 SH3D19 SH3RF1 SH3RF2 SHOC2 SHROOM3 SIAH1 SIK2 SIK3 SINHCAF SLAIN2 SLC15A4 SLC25A30 SLC60A2 SLC9B2 SMAD2 SMAD5 SMAD7 SMC4 SMURF1 SNAPC1 SNIP1 SNRK SNW1 SNX10 SNX9 SOCS6 SON SOX5 SP1 SP4 SPEN SPIRE1 SPOPL SPTSSA SRGAP1 SRPK2 SRSF11 STAM STARD13 STARD4 STAU2 STK17A STK3 STK38L STRN3 STX12 STX3 SUPV3L1 SUSD6 SWAP70 TAB2 TACC2 TADA1 TAF13 TAF1A TAF7 TAF8 TANK TARDBP TBC1D15 TBCE TBX3 TCF12 TEC TENT4B TGIF1 THAP1 THAP9 TIAL1 TJP1 TMED8 TMEM131L TMEM167B TMEM170A TMEM192 TMEM33 TMEM38B TMEM39A TMEM41A TMEM87A TMOD3 TNFAIP8 TNFRSF11B TP53BP2 TP53INP1 TP63 TPM4 TRAK1 TRIM13 TRIM24 TRMT5 TRPS1 TSC22D1 TSC22D2 TTI1 TTI2 TUFT1 TUT4 TUT7 UBE2D1 UBE2H UBE2W UBQLN1 UBXN4 UGCG USP14 USP31 UTP25 UVRAG VAMP3 VPS13A VPS13B VPS13C VPS37A WASL WBP11 WDFY1 WDR89 WTAP XPO1 YEATS4 YPEL5 YRDC YTHDC1 ZBED5 ZBTB18 ZC3H6 ZCCHC8 ZEB1 ZFAND5 ZFP36L1 ZMYM5 ZNF143 ZNF267 ZNF3 ZNF367 ZNF586 ZNF700 ZNF805 ZNF844 ZRANB1 ZSCAN31 ZSWIM6 ZW10 ZXDB ZYG11B

Column: pgen.1006449.s008.xlsx-cluster_4-S1_Table_RNA-seq_analysis_Cluster_4_-_Met_Decreased_AMPK_Independent
Genes (337): A1CF ABCB10 ABCF2 ABLIM1 ACADM ACTA2 ACTRT3 ADGRA3 AGGF1 AGO1 AGO4 AJUBA AKR1B10 AKR1C2 AKR1C3 ALDH18A1 ALDH1A1 ALDH3A2 AMOTL1 ANGPTL1 ANGPTL3 ANKRD27 AOX1 AP1G1 AREL1 ARHGEF11 ARHGEF37 ARIH2 ASF1A ASNS ASPH ATP13A3 ATP2A2 ATP6V0A1 ATP7B ATP9A BAG2 BCHE BCL2L2 BCOR BHMT2 BLTP2 BMAL1 C2CD2 C6orf62 CAMKK2 CASD1 CBX5 CCDC198 CCT4 CD109 CDC6 CHD4 CHST9 CIAPIN1 CLCN3 CMTM4 COG8 COPA CPSF6 CREG1 CRY1 CSTF2T CUL3 CUL5 CYB561D1 CYB5D1 CYP2J2 CYREN DCP2 DCUN1D3 DDB1 DENND11 DGCR8 DIDO1 DNAJA1 DSN1 EDEM1 EIF4EBP2 ELOVL2 ELP1 ESYT1 EXO5 EXTL3 F13B FAM114A1 FAM168B FAM171A1 FAM20B FAN1 FARSB FASTKD1 FECH FYRD1 FZD4 GALNT10 GART GATM GCC1 GEMIN4 GEMIN5 GFPT1 GFRA1 GLB1 GLMN GMCL1 GOLGA1 GOLIM4 GPRASP3 GRHL1 GZF1 HACL1 HBS1L HEATR5A HIF1AN HSPA4L HSPA5 HSPH1 HYLS1 ICE2 IFFO2 IGIP IL18 INPP4A INPP5A IPO5 IPPK IRGQ ISG20L2 JRK KANSL2 KAT14 KCTD2 KCTD20 KHDC4 KHNYN KLF13 KLHDC10 KPNB1 KRCC1 LARS1 LGR4 LIMD1 LPCAT1 LRP8 LRRC31 MACO1 MAP10 MAP3K9 MAPKAP1 MAT2A MBD4 MBTPS1 MEAK7 MEPCE METTL13 METTL2B METTL4 MFN2 MGAT2 MICAL2 MIEF1 MLEC MON1B MRM2 MTF2 MTTP MYD88 MYOF NBPF3 NCAPD2 NCF2 NCOA5 NDST1 NF2 NIPA2 NKAPD1 NQO1 NSMAF NTN4 NUDT3 NUP188 NUP42 ODC1 PAPSS2 PCF11 PDCD2 PHF20L1 PHLPP2 PHTF1 PI4KB PIGH PIP5K1A PKD2 POFUT1 POLR1A POLR1B POP1 PPIP5K2 PREPL PRKAR2A PROX1 PRSS23 PSAT1 PSPH PTGR1 PTPN4 PUS3 PYGO2 RBFOX2 RBMX RBSN RC3H1 RCC2 RFC5 RFWD3 RIMS3 RNF145 RNF41 RPUSD2 RRP1B RTL10 RYK SBNO1 SEC24C SEL1L SERPINI1 SFRP4 SGPL1 SLC18B1 SLC22A5 SLC25A32 SLC30A5 SLC35B4 SLC38A1 SLC38A2 SLC39A8 SLC44A3 SLC67A2 SLC71A2 SLC9D1 SLCO1B1 SLF2 SNX33 SPPL2A SPRED1 SRPRB STAG1 STARD7 STARD8 STC2 STIP1 STRAP SYNJ2 TBC1D14 TBC1D16 TBC1D2B TBL1X TCFL5 TES TEX261 TFIP11 THOC5 TM9SF2 TMEM123 TMEM165 TMEM170B TMEM184C TMTC4 TNFRSF10B TOB2 TRAF3 TRIM2 TRIM25 TRIM27 TRIM37 TRIM38 TRMT13 TRMT61B TSHZ1 TSPYL4 TTC19 TTPA TUBD1 TWNK TXLNA TXNL4B UBFD1 UBN1 UCK2 UGT2B4 UGT2B7 UNC119B UNC13B UNC50 URB1 USP22 USP40 USP45 VANGL1 VLDLR VPS13D VSIG10 WARS1 WDR37 WIPI1 WSB2 WWC1 XPO5 YKT6 ZBED11 ZBTB4 ZC3HAV1 ZKSCAN5 ZMYM2 ZMYND11 ZNF234 ZNF250 ZNF302 ZNF304 ZNF37A ZNF41 ZNF45 ZNF468 ZNF470 ZNF544 ZNF566 ZNF584 ZNF587B ZNF594 ZNF605 ZNF740 ZNF773 ZNF780A ZRANB2 ZSCAN29 ZSCAN32

Column: pgen.1006449.s008.xlsx-cluster_4-Unnamed_1
Genes (338): A1CF ABCB10 ABCF2 ABLIM1 ACADM ACTA2 ACTRT3 ADGRA3 AGGF1 AGO1 AGO4 AJUBA AKR1B10 AKR1C2 AKR1C3 ALDH18A1 ALDH1A1 ALDH3A2 AMOTL1 ANGPTL1 ANGPTL3 ANKRD27 AOX1 AP1G1 AREL1 ARHGEF11 ARHGEF37 ARIH2 ASF1A ASNS ASPH ATP13A3 ATP2A2 ATP6V0A1 ATP7B ATP9A BAG2 BCHE BCL2L2 BCOR BHMT2 BLTP2 BMAL1 C2CD2 C6orf62 CAMKK2 CASD1 CBX5 CCDC198 CCT4 CD109 CDC6 CHD4 CHST9 CIAPIN1 CLCN3 CMTM4 COG8 COPA CPSF6 CREG1 CRY1 CSTF2T CUL3 CUL5 CYB561D1 CYB5D1 CYP2J2 CYREN DCP2 DCUN1D3 DDB1 DENND11 DGCR8 DIDO1 DNAJA1 DSN1 EDEM1 EIF4EBP2 ELOVL2 ELP1 ESYT1 EXO5 EXTL3 F13B FAM114A1 FAM168B FAM171A1 FAM20B FAN1 FARSB FASTKD1 FECH FYRD1 FZD4 GALNT10 GART GATM GCC1 GEMIN4 GEMIN5 GFPT1 GFRA1 GLB1 GLMN GMCL1 GOLGA1 GOLIM4 GPRASP3 GRHL1 GZF1 HACL1 HBS1L HEATR5A HIF1AN HSPA4L HSPA5 HSPH1 HYLS1 ICE2 IFFO2 IGIP IL18 INPP4A INPP5A IPO5 IPPK IRGQ ISG20L2 JRK KANSL2 KCTD2 KCTD20 KHDC4 KHNYN KLF13 KLHDC10 KPNB1 KRCC1 LARS1 LGR4 LIMD1 LPCAT1 LRP8 LRRC31 MACO1 MAP10 MAP3K9 MAPKAP1 MAT2A MBD4 MBTPS1 MEAK7 MEPCE METTL13 METTL2B METTL4 MFN2 MGAT2 MICAL2 MIEF1 MLEC MON1B MRM2 MTF2 MTTP MYD88 MYOF NBPF3 NCAPD2 NCF2 NCOA5 NDST1 NF2 NIPA2 NKAPD1 NQO1 NSMAF NTN4 NUDT3 NUP188 NUP42 ODC1 PAPSS2 PCF11 PDCD2 PHF20L1 PHLPP2 PHTF1 PI4KB PIGH PIP4K2B PIP5K1A PKD2 POFUT1 POLR1A POLR1B POP1 PPIP5K2 PPP4R3B PREPL PRKAR2A PROX1 PRSS23 PSAT1 PSPH PTGR1 PTPN4 PUS3 PYGO2 RBFOX2 RBMX RBSN RC3H1 RCC2 RFC5 RFWD3 RIMS3 RNF145 RNF41 RPUSD2 RRP1B RTL10 RYK SBNO1 SEC24C SEL1L SERPINI1 SFRP4 SGPL1 SLC18B1 SLC22A5 SLC25A32 SLC30A5 SLC35B4 SLC38A1 SLC38A2 SLC39A8 SLC44A3 SLC67A2 SLC71A2 SLC9D1 SLCO1B1 SLF2 SNX33 SPPL2A SPRED1 SRPRB STAG1 STARD7 STARD8 STC2 STIP1 STRAP SYNJ2 TBC1D14 TBC1D16 TBC1D2B TBL1X TCFL5 TES TEX261 TFIP11 THOC5 TM9SF2 TMEM123 TMEM165 TMEM170B TMEM184C TMTC4 TNFRSF10B TOB2 TRAF3 TRIM2 TRIM25 TRIM27 TRIM37 TRIM38 TRMT13 TRMT61B TSHZ1 TSPYL4 TTC19 TTPA TUBD1 TXLNA TXNL4B UBFD1 UBN1 UCK2 UGT2B4 UGT2B7 UNC119B UNC13B UNC50 URB1 USP22 USP40 USP45 VANGL1 VLDLR VPS13D VSIG10 WARS1 WDR37 WIPI1 WSB2 WWC1 XPO5 YKT6 ZBED11 ZBTB4 ZC3HAV1 ZKSCAN5 ZMYM2 ZMYND11 ZNF229 ZNF234 ZNF250 ZNF302 ZNF304 ZNF37A ZNF41 ZNF45 ZNF468 ZNF470 ZNF544 ZNF566 ZNF584 ZNF587B ZNF594 ZNF605 ZNF740 ZNF773 ZNF780A ZRANB2 ZSCAN29 ZSCAN32

Column: pgen.1006449.s008.xlsx-cluster_5-S1_Table_RNA-seq_analysis_Cluster_5_-_Met_Decreased_AMPK_Dependent
Genes (214): ABCC3 ABCC6 ACACB ACBD6 ACOT13 ACP6 ACSM2A ADCY6 ADH1A ADH6 AGPAT3 AK2 AKR1C4 AKR7L ALDH1L1 ALG12 AMFR AOPEP ARAP1 ARHGEF40 ARL4D ASB13 ATF4 ATG9A ATXN7L3 BAHD1 BAP1 BRMS1 BUD23 C14orf132 C17orf107 C2CD2L C2orf72 CAD CBR3 CBS CBX6 CCDC137 CCDC142 CD2BP2 CD99L2 CDC42EP4 CERK CHAC1 CHPF2 CMTR1 CRYM CSKMT CTXND1 CXXC5 DAXX DCAF11 DESI1 DNAJC5 DOK1 DPH2 DTX4 DYNLL1 EBNA1BP2 EEF2K EHBP1L1 ELP5 EOLA1 EOLA2 EPHB4 ERBB3 FABP1 FADD FAM13A FAM47E FBXO9 FEN1 FGFR3 FKBP4 FOXK1 GLRX GLYATL1 GOLGA3 GPAT4 GPT2 GPX2 GSTA1 GSTA2 H1-1 HDDC2 HEXIM1 HJV HMGN5 HSD17B1 HSD17B13 HSPA1A HSPA1B HYOU1 IGFBP1 IL17RA INPP1 INPP5K IRF2BPL ITGA7 ITGB5 JAGN1 JDP2 KCNJ8 KCTD11 KLHDC3 L3MBTL2 LASP1 LIPC LMO4 LPCAT3 LRR1 LUC7L3 MANF MARS1 MBD1 MCM3 MCM7 MCRS1 MED24 METTL3 MEX3A MKKS MLF2 MOGS MON1A MPZ MRPL53 MTA2 MTERF2 MTFR1L MTURN MUS81 NAT8 NEIL2 NIPSNAP1 NOL6 NOP2 NOP56 NQO2 OAZ2 OXLD1 PCNX3 PCSK7 PDIA4 PGPEP1 PHC2 PHF23 PKD1 PLIN4 PLXNA1 PPP1R10 PREB PRMT2 PRMT6 PWP2 PYGB RAB17 RAB20 RBM14 RGP1 RHOBTB2 RPL41 RTKN SERPINA5 SERPINH1 SESN2 SFXN4 SH2B1 SH3BP2 SH3BP5L SKIDA1 SLC17A3 SLC22A10 SLC39A7 SLC46A1 SLC6A9 SMG5 SMO SNX17 SOX12 SOX13 SPSB2 SRC SRPRA SSU72 STAT4 STRADB TAOK2 TBC1D13 TBL2 TGFB3 TIMMDC1 TM4SF4 TMEM43 TMEM94 TNPO2 TOMM40L TPCN1 TRIB3 TRIM41 TRMU TSPAN17 TSPYL2 TUBA1B TUBA4B TUSC2 UBL4A UGT2B15 USP19 VARS2 WDR5 ZFTA ZNF266 ZNF629

Column: pgen.1006449.s008.xlsx-cluster_5-Unnamed_1
Genes (217): ABCC3 ABCC6 ACACB ACOT13 ACP6 ACSM2A ADCY6 ADH1A ADH6 AGPAT3 AK2 AKR1C4 AKR7L ALDH1L1 ALG12 AMFR AOPEP ARAP1 ARHGEF40 ARL4D ASB13 ATF4 ATG9A ATXN7L3 BAHD1 BAP1 BRMS1 BUD23 C14orf132 C17orf107 C2CD2L C2orf72 CAD CBR3 CBS CBX6 CCDC137 CCDC142 CD2BP2 CD99L2 CDC42EP4 CERK CHAC1 CHPF2 CMTR1 CRYM CSKMT CXXC5 DAXX DCAF11 DESI1 DNAJC5 DOK1 DPH2 DTX4 DYNLL1 EBNA1BP2 EEF2K EHBP1L1 ELP5 EOLA1 EOLA2 EPHB4 EPOP ERBB3 FABP1 FADD FAM13A FAM47E FBXO9 FEN1 FGFR3 FKBP4 FOXK1 GLRX GLYATL1 GOLGA3 GPAT4 GPT2 GPX2 GSTA1 GSTA2 H1-1 H3C1 H4C1 HDDC2 HEXIM1 HJV HMGN5 HSD17B1 HSD17B13 HSPA1A HSPA1B HYOU1 IGFBP1 IL17RA INPP1 INPP5K IRF2BPL ITGA7 ITGB5 JAGN1 JDP2 KCNJ8 KCTD11 KLHDC3 L3MBTL2 LASP1 LIPC LMO4 LPCAT3 LRR1 LUC7L3 MANF MBD1 MCM3 MCM7 MCRS1 MED24 METTL3 MEX3A MKKS MLF2 MOGS MON1A MPZ MRPL53 MTA2 MTERF2 MTFR1L MTURN MUS81 NAT8 NEIL2 NIPSNAP1 NOL6 NOP2 NOP56 NQO2 OAZ2 OXLD1 PCNX3 PCSK7 PDIA4 PGPEP1 PHC2 PHF23 PKD1 PLIN4 PLXNA1 PPP1R10 PREB PRMT2 PRMT6 PRRC2B PWP2 PYGB RAB17 RAB20 RBM14 RGP1 RHOBTB2 RPL41 RTKN SERPINA5 SERPINH1 SESN2 SFXN4 SH2B1 SH3BP2 SH3BP5L SHF SKIDA1 SLC17A3 SLC22A10 SLC39A7 SLC46A1 SLC6A9 SMG5 SMO SNX17 SOX12 SOX13 SPSB2 SRC SRPRA SSU72 STAT4 STRADB SYNE3 TAOK2 TBC1D13 TBL2 TGFB3 TIMMDC1 TM4SF4 TMEM43 TMEM94 TNPO2 TOMM40L TPCN1 TRIB3 TRIM41 TRMU TSPAN17 TSPYL2 TUBA1B TUBA4B TUSC2 UBL4A UGT2B15 USP19 VARS2 WDR5 ZFTA ZNF266 ZNF629

Column: pgen.1006449.s008.xlsx-cluster_6-S1_Table_RNA-seq_analysis_Cluster_6_-_Met_Increased_AMPK_Independent
Genes (63): AGT AGTRAP AQP3 ARHGEF5 ARID5A ARL8A ARRDC2 ARVCF BLNK C11orf96 C6orf141 CEBPB CHST7 CIART CYP2E1 CYP3A5 CYP4F22 CYP7A1 DDX39B DDX47 EFNA1 ELF3 F2 FGF21 FGL1 FST G0S2 GDF15 GOLGA8B GOLT1A H1-10 H1-2 H1-4 H4C3 HLA-B HMGA1 HMGB2 HPX LBP MAPRE3 MID1IP1 NDUFV2 NR0B2 ORM2 PCSK9 PFDN2 PIM3 PPARD PWWP2B RORC RPL26 S100A14 SERPINA1 SLC43A3 SLPI SMIM26 SPINK1 SULT2A1 TBCA TMEM107 TSNARE1 TTR ZNF513

Column: pgen.1006449.s008.xlsx-cluster_6-Unnamed_1
Genes (64): AGT AGTRAP AQP3 ARHGEF5 ARID5A ARL8A ARRDC2 ARVCF BLNK C11orf96 C6orf141 CEBPB CHST7 CIART CYP2E1 CYP3A5 CYP4F22 CYP7A1 DDX39B DDX47 EFNA1 ELF3 F2 FGF21 FGL1 FST G0S2 GDF15 GOLGA8B GOLT1A H1-10 H1-2 H1-4 H2AC8 H4C3 HLA-B HMGA1 HMGB2 HPX LBP MAPRE3 MID1IP1 NDUFV2 NR0B2 ORM2 PCSK9 PFDN2 PIM3 PPARD PWWP2B RORC RPL26 S100A14 SERPINA1 SLC43A3 SLPI SMIM26 SPINK1 SULT2A1 TBCA TMEM107 TSNARE1 TTR ZNF513
